Paper: PMC10725910
Source: Rummagene, which extracts columns of genes from supplementary tables. Genes are given as human symbols even where the study used another organism, and not in the table's order.

Column: DataSheet_1.docx-0-Marker
Caption: 30 minutes followed by incubation with fixable viability dye and monoclonal antibody cocktails ( **Supplementary Table 1**)  Click here for additional data file
Genes (24): CXCR5, CD14, CXCR4, KLRD1, CD38, HAVCR2, CD8A, CD163, CD5, TIGIT, CD19, FCER2, CD24, CD4, CCR2, CD27, CTLA4, THBD, IL3RA, NCAM1, CR2, IL7R, CEACAM8, MRC1
